Paper: PMC11889372
Gene lists read by software from the paper's tables and supplementary files (Rummagene). Names were converted to human gene symbols, whatever the organism studied; row order is not kept.

Column: main.nxml-Table_1-Human_DEB_Donor-Derived_Fibroblasts
Genes (5): DCN, IL6, MMP1, MMP3, SERPINF1
